Paper: PMC10354029
Source: Rummagene, which extracts columns of genes from supplementary tables. Genes are given as human symbols even where the study used another organism, and not in the table's order.

Column: 41467_2023_40066_MOESM1_ESM.pdf-3-Unnamed_0
Caption: investigators to perform sequential rounds of clustering, gating, visual inspection and manual annotation (Fig. **1A**)  Supplementary Information
Genes (7): FOXP3 CD4 CR2 SOX10 CD8A CD14 CD68

Column: 41467_2023_40066_MOESM1_ESM.pdf-7-Unnamed_15
Caption: investigators to perform sequential rounds of clustering, gating, visual inspection and manual annotation (Fig. **1A**)  Supplementary Information
Genes (8): CD14 CD163 PECAM1 SMN1 COL1A1 CD68 MRC1 NCAM1
